Paper: PMC11571670
Gene lists read by software from the paper's tables and supplementary files (Rummagene). Names were converted to human gene symbols, whatever the organism studied; row order is not kept.

Column: 12987_2024_592_MOESM1_ESM.docx-1-Gene_symbol
Genes (6): VTN, SNCA, OCLN, CSPG4, LRRK2, ACTB
